Paper: PMC11471089
Gene lists read by software from the paper's tables and supplementary files (Rummagene). Names were converted to human gene symbols, whatever the organism studied; row order is not kept.

Column: mmc1.xlsx-Table_S2-Table_S2_qPCR_primers_for_the_12_genes
Genes (11): BMP4, AQP9, GHRHR, GRTP1, CLBA1, PRDM13, MYL11, ERBB4, WNT6, GDF11, PMCH

Column: mmc1.xlsx-Table_S7-Unnamed_1
Genes (2492): MRPL47, TSPAN13, SDHB, LAPTM4A, SIAH1, RBPMS, WDR86, MRPS28, XYLT1, GPATCH8, TXNDC11, LIMK1, ADAMTS7, STMN1, SPTBN2, CRTC1, MMADHC, CASKIN1, ABCA2, LRP5, FXN, MIMS1, NPM1, DGCR8, NUB1, FPGS, API5, HSD17B12, EIF3I, HNRNPUL1, ITM2B, GNAI1, PDPR, EEF1B2, DNMT3B, CCNC, RAB12, KIF13A, CACNA1C, SCARA5, RILPL2, GYG1, DISP3, MRPS21, STAM2, EIF3E, HERC1, VPS35, NUCB2, MED31, MXD1, CAPZA1, MCTS1, ATP11C, PDCD10, NTAN1, RNF26, PHIP, BRD3, FREM1, YJU2B, KSR1, FAT4, KDM2A, CDON, SCAP, NCOA6, ATG9A, ELK4, CBX2, ABCG5, PFDN5, SMAD2, PTRH2, RSRC2, SLC17A5, SRPK1, TMEM97, MTARC1, ATP5MK, BCAS3, RPN1, FASTKD2, LSM5, TBC1D13, HDAC7, SP2, GDF11, HSP90AA1, SOX21, GPATCH2, EIF3H, RNF41, TM9SF4, COX20, ATP5PF, BACE1, FAM43A, RAD23B, DNAJA2, PPM1F, FCF1, NUDT2, DAG1, EMC7, RPRD2, NR3C1, BZW2, C1QBP, SUMO2, TNFRSF11B, ELMO2, TRIO, EIF4EBP3, UNC45A, DENR, RNF217, IGSF9, UNC5A, ADCY6, RUNX2, OCRL, SSBP2, CENPL, BCKDHB, BMP3, IFT172, MRPL18, GNG12, TBPL1, ECI2, MATR3, BCAR1, TEX264, CLDND1, PSME3IP1, PPIL1, XKR4, DIP2B, ZNG1A, PPM1L, MPDZ, SCAMP4, TRAPPC3, COPE, GOLPH3, MOCS3, GCLM, BOP1, SDR16C5, RIMS3, GSTA3, SCRIB, RUNX1T1, MAP3K3, STAT6, ASPA, CYRIB, FERRY3, FOXD1, MOSPD1, ADCY3, ZBTB20, DAZAP2, HSPA9, RPF2, MKKS, ACE, CEP250, UPF3B, FBXO25, FKBP1B, SPRED2, GABARAPL1, PATL1, ZNF410, ZNF362, BRI3BP, FBXL18, ISOC1, CRCP, CCT8, BRD2, BMP4, PPIH, ZNF462, POLR2F, TM2D1, LIMS1, CCZ1, UBE2B, FBXO40, LATS2, COMMD9, DNAJC15, RSPH9, ARID4B, CNOT12, HSPE1, PHF19, HTT, SNRPA1, ELAPOR1, CSF1, GNA13, LSM7, SMARCC2, PSMA2, PRKAA1, KIAA1217, UBR5, COX19, BUD31, SIX4, FEZ2, C9orf85, ARHGEF2, HECW2, TAF13, CHCHD3, GLG1, KPNA4, ANAPC16, RUSC2, VASH1, PHF10, GLMP, GSE1, COPS8, COX7A2L, NFIL3, MRI1, SNRPD1, USP5, REXO2, LPIN1, CCDC88A, FAM217B, TNRC6B, UBE2I, NDUFA9, SKP1, ZBTB37, RPS24, TULP4, TM9SF2, ZNF106, KCNN3, SCOC, ELMO3, ZNF513, LIAS, ERBB4, NDUFV3, SPATS2, RFTN2, SLK, CPSF2, SRP54, PSMA3, CBR3, RANBP3, ABCA3, SDC2, CALU, SMARCA4, HNRNPK, SLC2A14, NHSL2, FOXC2, SEC11C, SRSF2, ADGRA2, UBE2W, EPHA3, ZSWIM5, MFHAS1, POLE2, THBS1, TMEM65, MRPL33, ARHGEF10, GRAMD1B, INO80D, NIPSNAP3A, MED7, FBXL22, COA5, SPEN, EBF4, IFFO2, BCORL1, MTCL2, ESD, FLII, GATD3, PKIB, RPS3A, PFN2, TRIM50, AKIRIN2, DCUN1D1, DHX30, CETN2, POMT2, NCOR1, ATF2, ACBD7, DENND4C, NT5DC2, NELFCD, ADRA2A, TMEM47, LDAF1, NOTCH1, THSD7A, MICAL1, UIMC1, UBE2G1, SHANK3, SNN, KAT6A, NREP, CDK19, CDC73, UFM1, ARL11, UBE2D3, CFL2, ARSI, GNA12, DPM1, RUFY1, SUSD6, LYPLA2, RPL37, NAA50, REST, MYO9A, MON1A, CASP8AP2, DDR2, CREBZF, UQCRFS1, PRPF19, RAD21, GRIK3, CHMP2A, DDHD2, ARPC1A, PGAP6, MAGI1, MRPL3, FNIP1, TPD52L2, PAK3, DVL3, RHOA, HMOX2, WDTC1, DFFB, ATP5MF, CAD, UBE2E3, CPSF7, MAP3K13, TRIM28, CWC15, UBAC2, GLT8D1, NHSL3, AIMP1, SLIT1, HIPK1, SNAPC5, SEMA3F, LPAR2, NUDT7, YDJC, SLC15A5, DERL1, EEA1, EDC4, NUP188, RAD1, MT-CYB, BCCIP, TMEM132A, B3GNT4, WASF2, C2CD2L, SPDYC, GNB1, CHKA, DRC8, ATXN1, RPL30, CYP26B1, PRRC2C, CTNND1, POR, RPL34, PRDX1, SRGAP3, ATRN, MPST, RPL10A, FAF1, CHMP3, NKAPL, SMG6, PTPN21, IKZF4, GTF2E2, PHACTR4, PLPBP, VPS4B, ZNF592, ZNF706, SH3GL1, UBASH3B, PPM1B, MAST1, DDB1, KAT6B, KRR1, CRK, SAMTOR, EXOSC8, EPAS1, QSER1, MBIP, TTBK1, E2F5, PLD1, USP15, GDI1, IQSEC1, EVI5, NEK4, LMBRD1, TMX3, DENND1B, ATG5, EIF5, HS3ST1, ABCB10, B4GALT2, NSMCE1, LRP6, HSPA2, SLC39A3, HIVEP1, KDM7A, IGF2, MICOS10, MBTD1, COPS9, ACSBG1, STT3A, ITPRIPL2, NPR3, ACADM, PDCL3, PPP1R8, SRP72, CHMP4B, POLB, TAPT1, RASSF8, ANKRD50, TLN1, MAPKBP1, AP1M1, MAT2B, POLRMT, OAF, FN3K, FRMD6, RNF14, TPT1, ZMPSTE24, NDFIP1, GPM6B, UBE2D2, KIAA1549, C1QTNF6, DGKZ, ZDHHC8, PLA2G7, RAB9A, GRK2, CLDN5, CACNA2D2, DNAJC8, PMM2, NFU1, LARP1, ACOT13, SLC60A1, UBE2V2, RDH14, RPTOR, HMGN4, DCAF10, ADI1, FZD2, TRAPPC2, HELZ, GNAS, MED4, POU2F1, GBF1, MLXIP, SCRN3, BTF3, LEMD2, STIP1, TRIM9, APBA3, CIB3, EIF1AX, NFAT5, POLR2A, NOTCH2, ZSWIM6, RNF169, HPS6, IKZF2, HPD, VAV2, DDX10, USP24, SNX24, MRPS7, ABLIM2, RPRD1B, FRS2, RRAGD, GAR1, ARF4, KIF1B, NCOA4, CMAS, STRN4, SERINC1, CYRIA, CDC27, PRDM6, VANGL2, CASR, CBX3, RPS2, RARG, CEP131, COTL1, ATXN10, UPB1, C2orf69, RRP12, YTHDF2, MAP2K3, PDE6D, QTGAL, ABL2, CBFA2T2, ANKS1A, MTOR, TPD52, TET2, SFRP2, SNAPC4, CPSF1, MPRIP, BIVM, PYGO2, ACTR6, PISD, FAM193B, SCAI, PLSCR1, PP2D1, COPA, POGZ, BCL6, CASKIN2, CIPC, FAM133B, RPS14, EPHB3, TUB, FOS, ZBTB7C, SLC38A12, EDEM3, FAM204A, AFF4, LRCH2, EIF3J, PIGS, CLGN, GMEB1, RPL18A, SLC35E2B, CNOT2, VPS9D1, CNOT7, MGA, SASH1, LIFR, ASTN1, PHF5A, MDM4, TMEM167A, PPWD1, PLPP1, SRC, ADAM20, ATG12, SDK1, ENO1, LMAN2L, PIK3R2, PCNP, GOLGA3, USE1, ZMIZ1, EMC1, DPEP1, DCAF15, RXYLT1, MLLT1, VTI1B, RNF43, ZNF335, RAD54L2, VWA5B1, MED12L, HIP1, MECP2, KANK4, ARPP19, AP1AR, ATXN3, CREB5, MRGBP, HINT3, NAA30, UPF1, RNF123, SEC22A, PUDP, SEC13, ENY2, ZIC1, NIN, TNS1, LTBP2, DNAJC28, MTCL3, SAMD4B, SUCLG1, ISG20L2, SURF1, FNBP4, SLC38A10, HAPSTR1, AKAP8, TRRAP, DEGS2, LEPROTL1, TNR, OSTF1, TMED7, SETDB1, PLAGL2, STRAP, AEBP1, HMGXB3, OPHN1, RPL7A, CREBBP, ZFPM1, TIMM8A, MRPL19, ERN2, KDM8, PABIR3, EIF4A2, GTF2B, CELSR2, NFXL1, STX18, SKAP2, BPGM, MT-ND5, LFNG, SPRYD7, PRDM10, EEIG1, GMPPA, PGGHG, ARF1, SP1, OPN1LW, DENND6A, PLTP, HSDL2, PCDHGC3, ST8SIA5, TRAF2, ANKRD49, NECTIN4, BMF, AKT2, UBXN4, MIOX, SBDS, RPL7, RWDD1, CLIP2, AMER1, PPA2, ABHD2, HAT1, ITGB4, TSR3, PTP4A1, ARID1A, PEX11B, ACTN4, AEBP2, CAMK1D, ARID3A, CKB, NOAZFP, ZCCHC10, ABR, BAZ1B, FOXI1, AIP, STAC3, CSTF3, SAP30, NPLOC4, SETD2, VDAC2, ARHGAP35, PANK3, NF1, PLXNA1, AKAP13, UBL3, SMIM20, MSANTD1, ANKRD52, DAB2, RBX1, TAF12, NCOA2, TCTN2, NAV1, SORD, PPP2CA, HBS1L, MTA2, EEF2KMT, AHDC1, BLZF1, NYX, WDR59, AGO3, PIEZO1, KARS1, CD34, UCKL1, ANKRD11, CTNNAL1, TP53INP2, DNMT3A, MAVS, BAIAP2, KLF7, DUSP8, STIM1, BCL2L10, ZBTB47, PURB, YWHAZ, OCIAD1, PPP1R16B, AGRN, SHARPIN, POLD1, SSH1, ARHGAP39, TOMM20, RC3H1, GMPS, RPAIN, SAP30BP, TMED5, ITGA1, PSMC3, PCDH18, LHPP, ZNRF3, CDH23, TCP1, MBD5, ADGRB2, EIF4G3, CTH, UROS, DDX17, SLC6A9, TVP23B, MYT1, MT-ND4L, COX7A2, TSPAN5, KATNAL2, RBFA, NEO1, MAN2A2, DCP2, FZD4, CHORDC1, RNF150, TXNL1, ADAM33, NDUFB2, DOCK3, ZNF384, EIF3A, SPATA13, HMBOX1, TET3, RBPMS2, MED16, SLC6A20, CGRRF1, MYH9, RPAP1, FGFR4, VMA21, PRKG1, H2AZ1, NOL11, ERC1, CARNMT1, THOC7, FANCL, NDUFV2, DHX34, FAM3C, NOP58, ENTREP3, GOLGB1, COQ10B, BRWD3, RUBCN, ARID3B, SOWAHC, DDX46, TLK1, PPID, KDM4A, SYVN1, CYCS, RPL3, ZNF740, USP14, NBEAL1, CRYZ, PLD3, XPNPEP2, HPF1, XYLT2, GUCY1A1, KMT2C, AFG3L2, SNX18, BAP1, CMC2, CRAMP1, TMEM185A, PARK7, GTPBP4, SEC24C, SEC16A, CHCHD4, DYNLT3, GTPBP10, AP3D1, CNN3, FN3KRP, HSF1, TFAM, FBXO34, SNX14, CAPN1, GOSR2, CNNM4, PNPLA6, PHAF1, GCSH, COX5A, ORC4, CHST7, PEX10, RPS6KA3, BLOC1S6, TCN2, TMEM234, MARVELD1, DSP, MED14, KIRREL1, PPP1R1C, PITPNM2, MAEA, SRPX2, ADA, ZNF217, WNT5B, COL5A1, TVP23A, EBAG9, DAAM2, LRRC34, RASAL3, SLC24A5, ITGA11, TENT4B, SELENOF, FZR1, NPR2, MFGE8, TLN2, PAICS, ATP8B2, CFAP36, APOO, WDR33, ZC3H3, RAI1, WNK1, AGAP1, QRICH1, SRP14, CHMP5, SIKE1, CRY1, PCNX1, CIBAR1, CPT2, EVI5L, CHM, MARCHF5, KIF7, MACF1, AP3B2, CFAP92, NR2E1, UTP4, ATP5MJ, SLC25A19, SLC67A1, DNAJC24, AFDN, PIGV, AXIN1, EPHA7, ASXL2, TMEM263, SSU72, COMT, SBNO2, PHF12, BET1, DVL1, GINS3, MED13, TNRC18, LSAMP, IMPA1, LRRC3C, CFAP298, RAC3, NUP214, CPSF4, EXOG, CREB3L2, NUDT21, NUP98, SERBP1, CTSV, WDR48, TRADD, SUB1, SLC6A1, RAB7A, PCTP, KRIT1, GPT2, SAMD8, MTHFD2L, FCRL4, WIPF1, TIMP4, ZNF609, STRN, DCAF13, TPRG1L, HIGD1C, NDUFS4, SDHD, ITGA5, NPHP4, COL18A1, DYNLRB1, ACVR1B, MBNL2, SLC22A3, FAM8A1, DAGLA, MRPL12, SLC25A16, SPTLC2, KANSL3, ZCRB1, RALB, ATP6V0A2, EMX2, ISCA1, BIN3, TXNDC9, USP43, WDR64, C1orf52, LRRC38, ATP8B4, PAPOLB, WWC3, NDUFA5, RBMS2, UBE2V1, SH3PXD2A, PLIN1, EXTL3, CCSAP, SLC35F1, CNOT1, MAP3K14, DTWD2, RAPGEF1, USP31, SIPA1, KLHL5, HDHD2, AUH, AP3S1, PSMD14, MRPL27, GNL2, RSL24D1, TYK2, RAP1GDS1, VPS35L, ARHGAP26, RPS6KB2, PEX2, LOC102724197, RALGAPA2, ANO8, BLTP3A, ZC3H7B, SLC5A6, PSD3, ZNF385A, TESK2, TRPV3, HMGB3, PRELP, DPYSL5, MAP2K1, WDR41, PHC3, TMEM86A, ZDHHC18, ZBTB39, POP5, ARL13B, CRNKL1, DNAAF6, NAA20, BCOR, CCDC124, PPP1R37, COPS2, CDK12, SNAP29, BAZ2A, S1PR1, PIAS3, FLAD1, ARFGEF2, EFTUD2, TMEM200B, SERINC4, NCOR2, KIF21B, NT5DC1, CDC42BPA, NUTF2, PCID2, CPPED1, TTPA, SELENOS, IP6K2, CLPTM1L, C12orf75, LATS1, SELENON, ATP13A3, TMTC1, CPSF3, TMEM222, TMEM59, GLO1, POMGNT1, SCUBE3, SLC38A3, TM6SF1, EP300, RPL9, RNF11, KLF2, SECISBP2L, GPATCH2L, CUL3, EXOC3, BCL9, KDM5B, FZD7, SPRED1, COMMD7, MRPS17, SNRNP200, MKX, FRS3, HECTD4, RPS16, TMOD3, GSDME, SPG7, CBFA2T3, CMPK1, UBN1, LPCAT2, MACROH2A2, ANGPT4, PSMD4, TNPO3, TMEM70, CHIC1, ZNF516, OCSTAMP, MMS19, NKRF, CCT6A, SSR1, MRTFA, CEMIP, LDLRAD3, IFT22, NME5, ATP6V1G1, PPRC1, MOGS, LRRK1, LIG4, GNPDA2, TALDO1, VKORC1, VPS26C, GIPC1, VSTM4, CHAMP1, PSMD11, VIRMA, GTPBP2, YIPF4, GLIS2, MRPL13, NFE2L1, GALNT1, ITPKB, N4BP1, AKAP11, CYFIP2, NDUFA8, GDAP2, TMEM170B, BDH2, PUM3, NUFIP2, GTF2A2, PPIL4, MED22, MYORG, MRPL37, CYGB, DCXR, SUV39H2, PDCD6, ASPH, KMT2D, TCF20, DDI2, ATPAF1, BSN, CDK2AP1, TMEM18, ZIC2, ASIC1, BLOC1S2, CHADL, FURIN, NBEAL2, SMCR8, SSBP4, SSH2, UBA3, ISCU, ESYT2, HSPB9, SESTD1, DSCAML1, ZFYVE27, ABI2, KCTD21, FN1, ARHGEF10L, ING3, PFDN1, AMOTL2, C2orf42, MLLT6, MED24, CCT4, MRPS35, MT-ND6, TMEM259, MCFD2, RPL37A, NUDT14, MRPL1, SAMD4A, BUD13, VAMP7, SH3PXD2B, FOXD2, POLG, ME1, INPPL1, RANBP10, RAB1B, F2, STK11IP, GPR137B, NACA, MSH3, CNIH1, RNF166, EMC2, PAG1, SLC9A6, SIDT1, BBIP1, ANTXR1, TOM1L2, MAPK4, OSBP, ASH1L, GSPT2, SREBF2, ULK1, EEF1E1, GAB2, MOB4, TIMM13, ELFN2, CDC42, APEH, NEBL, ACAP3, RBM12, OPTN, BRMS1L, SMURF2, ARMC7, ILRUN, UQCRQ, VPS29, STAT5A, PALM2AKAP2, RPS10, SUMO3, CELSR3, KANSL1, BICRA, UBP1, ZFHX3, APCDD1, PPP2R5E, RPS6, GSTZ1, MPHOSPH6, GLOD4, FGFR1OP2, RNF138, DIMT1, PPP1R3C, SLC7A14, INPP5A, DDX41, CDH4, SLC6A6, SELENOT, FDX1, CMKLR2, NR3C2, CTDSP1, RPL22L1, SFI1, SSB, GNAQ, BTAF1, STK40, BORCS6, CHP1, SUPT5H, PAK1IP1, MRPS9, EVC, UBAP2L, NDUFB6, AGO4, TET1, CEP68, ACACA, DSTYK, ZNF277, SUFU, UBE2Q1, MNT, DHX29, C11orf16, TBCEL, ACAD9, ORAI3, TMEM126A, ATP13A5, ZNF687, CBL, ZNF618, LRP1, NALF2, HSDL1, ZC3H11D, KIAA1143, PAIP1, PTPN14, SIN3A, PPP2R5D, HK2, DNAAF10, ISLR, PLXNB3, SMAGP, ATP6V1D, SIK2, ZNF770, PSMD12, DOT1L, PNRC2, TNRC6A, TTC28, PTPRU, ZMAT2, CETN3, PDE4B, NSD1, GIGYF2, RBM33, PBX1, KNTC1, ARPC5, NMRK1, STARD3NL, DENND5B, SLC5A5, RPS8, GM2A, FBXO3, CEP43, CDC123, FAM162B, PCBD2, DCP1A, PDZD2, COPS3, AMPD2, GALT, SLC9A1, STX12, PAPLN, WDR81, VAT1, MAP3K9, KDSR, BMPR1A, TADA2B, PI4KB, SLC16A2, MEX3D, MID2, DYNC2LI1, BCL7B, EPB41, SRF, CSPG4, HSBP1, USP48, MTMR3, FHIP1B, CREBRF, PHB1, SPDL1, GGA1, CHD6, TNRC6C, SLC2A10, MAN2C1, MIER2, PSMA6, POLE3, RTRAF, PCDH12, ERH, SGTA, PPP1R7, RGN, ELOC, MAML3, KRT7, MTF1, TTI1, MTPAP, ALX4, DCLRE1C, RAB35, UBE3A, MTFR1L, RMND5A, PTGES3, ACYP2, ABLIM1, UBTF, TMEM50A, ZNF395, GPM6A, HYAL2, SMARCC1, PSMD7, PPARD, ATP13A1, USP7, ALDH2, WASL, ANKRD46, FOXO4, NCOA5, RTN4, ACOT12, KMT2A, CHD9, PIKFYVE, MAP1S, PCSK6, FLT4, XPA, PTCD3, CAPZA2, TINAGL1, PLA2G12A, SRSF10, ITGA3, PEX26, PTCH2, ARL14EP, SKIC8, UBE2O, TCP11L1, VAPA, HNRNPAB, UFSP2, JAM2, NEK8, SYAP1, VTA1, TMEM242, C9orf72, STK36, CMC1, NSFL1C, IRS2, ARHGEF11, CPEB2, R3HDM2, BAMBI, EMC3, CDC42EP1, COQ5, STMP1, PSMC1, LETMD1, TMEM132C, GTPBP6, PRKCI, RPL6, SLC37A4, TWF2, MT-ND1, NDUFAF1, RNASEH1, MT-ATP8, NKAIN4, AK3, STARD8, MRPS5, CACNB1, PLXNA2, EAPP, RANBP1, RSRC1, RIPOR1, CDYL2, MYO1D, REXO1, ORMDL3, PRPF8, SORT1, MROH1, DCUN1D5, NRBF2, AMBRA1, EIF3F, DCX, RPA2, TCF3, LIX1L, GID8, GOLT1B, LARGE2, TRAF4, ADAMTS8, MAFG, SLC43A3, NLGN3, MRPL28, CCDC126, IGF1R, PRKRIP1, IGSF3, ZNF827, ITSN2, DTNBP1, FBRSL1, BCL2L13, CNNM2, TANGO2, KCNE2, FZD5, UBXN10, ARHGAP32, POLE, TAF1C, MCCC2, GEMIN2, RWDD4, TMEM135, UNC5C, ARHGEF12, PRKACB, SGSM1, COPS4, SCUBE2, PPP2R2A, FBXL3, GATD1, ANKRD17, SBF1, KLHL18, BMAL1, RAVER1, ECE1, ZNF608, LRFN1, ERGIC2, RNF44, METTL13, SLC35E1, BLMH, TCEA1, CREB3L1, VAMP4, CNTN4, INTS3, NDST1, HGS, INTS1, CRLS1, RNF216, SMG7, MRPL53, MED1, SNAP23, CLNS1A, LACTB2, TSEN54, ELAVL4, RANBP9, GREM2, WDR45B, ID4, ATN1, NOM1, RSF1, TMPO, BAG3, YEATS2, USP19, HIC1, HIVEP3, ETV3, SH3BP4, NAP1L4, C5orf15, PLEKHA6, RBM12B, OCLN, SELENOK, RAB22A, RER1, CHMP2B, CCNH, L3MBTL1, GRSF1, RPL31, MGST3, NR6A1, FAAP100, EIF2S2, PDCD4, MSANTD4, MIA3, CDCA4, PBLD, SRFBP1, NPHP1, PGK2, RAP1GAP2, UQCC1, LCOR, SLC38A7, BTF3L4, GSKIP, MAU2, C19orf12, YTHDF3, CPEB4, OSBPL2, LONRF1, ATF7, PRELID3A, POMP, PLBD2, SPAG9, RASAL2, EHMT1, PGAP3, KLHL24, COXFA4, FADS2, LYSMD2, ABHD16A, PAXBP1, THUMPD1, PTK7, SRP19, TCAIM, DRP2, MSI2, SHKBP1, SLC4A2, DSTN, MYOF, ZC3H15, MAP2K4, PIP5K1B, OARD1, SHB, DNAJA3, WDFY3, C19orf44, SLC13A3, PFDN6, RPL19, HDGFL3, TIMM9, UNK, DNAJA4, NCOA1, SLC61A1, DUSP19, LEMD3, PDHX, MED13L, PPP1CC, RAP1GAP, XPO7, ZBTB18, GTF2A1, ADAM22, MRPS11, CCNT1, DNAJC16, AKNA, GLI2, RBM14, DIO1, ATAD2B, TMEM220, P3H1, MRPL20, TMEM267, GABPA, LYPLA1, ZC3H18, IFT54, PTGS1, RAB14, ZBTB7A, MYL12B, NADK2, SMARCD2, NUDT3, ANGPTL3, USP53, TCEANC, RNF141, ITM2A, COG6, TRPM3, PCDH19, WDR1, YME1L1, LZTS3, NLRX1, MPZL1, HIBCH, RAB11FIP4, FNTA, RAB19, PDGFRB, RASD1, PHF20, SSR3, ITPR1, RWDD2A, ZBTB45, PIGO, KLHL12, RAPGEF6, PEAK1, TECR, ZFAND5, EIF2S3, GAS7, OGDH, SESN2, TTYH3, SEC61G, NAV2, ENGASE, TRMT2B, INTS13, DGCR6, PRXL2A, ABCD3, MYH10, TENT5B, SCP2, CINP, KCNT1, MYRF, PSKH1, BANP, CLCN7, PPM1M, LYRM9, PNO1, PIP4K2B, CCND1, ACTR1A, SYDE1, SNX3, PHKA1, ATF7IP, LYRM2, U2AF1, CSRNP2, BZW1, KAT8, TANC2, TRAF3, KCNQ2, STRIP1, BRPF1, RXRA, ACP1, ABHD17A, CARS1, ACTG1, ILDR2, ADAMTS10, SUGT1, SPSB2, BNIP3, MTMR11, SERTAD2, UBN2, SLC41A1, AQP11, CFAP20, CSTB, SEPTIN11, OLA1, NTRK3, PAIP2B, LSM6, YLPM1, CCDC66, SMIM13, RPL21, IPO7, AKIP1, INSR, SGTB, NAPEPLD, CPXM1, SRPK2, MAIP1, MRPS18A, AARSD1, HINT2, RABEP1, DCTN5, TTC1, STX16, SRI, EXOC6B, BAG1, KDR, BORCS8, NSMCE2, UBQLN1, INSIG1, SORCS2, SIK3, CHPT1, C8orf76, PDE8A, UCHL5, KLHL25, POLR2M, WWP2, TFB2M, RAB5A, ATOSB, PSMA1, PTBP2, SOD1, MIB1, RAP1B, SZT2, MED9, BPTF, RPS7, ALKBH5, SPDYA, ARVCF, METTL5, LRPAP1, PTCD2, UBE2E1, INTS5, RIDA, LMF2, PHLPP2, NIM1K, SLC11A2, MRPL50, SEC61A2, NDUFB8, GATAD2B, TBC1D16, SCAMP1, STOX2, RPP30, MARCHF2, RAPH1, DCAF17, KL, RAB11FIP5, ATP5PO, ACAP2, ARMC1, CECR2, GNA11, TRA2A, SUMO1, PIGT, RICTOR, STX7, ZSWIM8, LAMB2, FAM13C, LIN7C, DAB2IP, UBXN2B, MRPS33, DHX38, PPARGC1B, JADE1, BNC2, JAK3, DGKG, STAU1, HIKESHI, DYSF, HMGN5, MORF4L2, NR2F1, DMAC2L, SMAD5, ETNPPL, CYB5B, TMEM82, TMEM14A, ADGRL3, RASSF9, MTRES1, TESK1, RPS13, ADAMTS17, DNMT1, NFIC, PIK3C2B, RPAP3, PSAT1, PLAT, LUZP2, IGSF10, GLI1, METTL21C, MGST1, NIPA2, RC3H2, ARID1B, SETD5, SLC6A13, BOC, SNX32, ZBTB22, LIN54, GSTA2, FBXO28, MAP2K6, HMGN1, MRPL48, KANK3, MICAL3, RNF170, NCBP2, PEX7, VANGL1, FAT3, ITPR3, CITED2, KCNMA1, RNF4, PITPNB, SCMH1, SNED1, WNT6, ASPSCR1, B4GALNT4, PGBD5, STK39, DHFR, PIP4P2, CPSF6, LECT2, MCAM, MRPS15, PDLIM7, RNF7, DTWD1, PDS5A, SEC63, CXCR4, RSU1, WDR53, PANK4, EVA1B, KANSL2, MYL12A, MEMO1, BRIX1, SKIC2, CAPN15, BCR, PARD3B, MTX3, PEX13, UBXN2A, COX6C, SLC30A5, FUNDC1, EIF2S1, UFD1, CCDC47, SNRPB2, PIGB, CDC42EP2, ADAMTS9, CRIPT, ANP32E, TMEM184C, ATP23, ATP5F1C, PCDH1, RPS6KA6, ANKRD61, KIFC3, ZNF593, MARCHF6, PLEKHH3, TM9SF3, MTSS2, GUK1, USF3, WTAP, CHD2, USH1C, MAK16, ENG, CSNK1G2, CNTD1, FGFR1, CACYBP, PRMT9, STAR, SUN2, PSMB1, CUEDC2, CACNA1G, CDC26, CDK13, UBE2A, LCT, SMARCE1, TSLIG2, THRA, FBXW5, INO80, DENND4A, DPH5, EPHB2, EGLN1, SNF8, UEVLD, SC5D, TMEM184B, UBAP1, ARRDC1, PTS, CASP6, HDDC2, OSBP2, SNX2, MAML1, ARHGAP31, CCDC71, DCTN3, ANPEP, MRC2, HTD2, PIK3CD, ABHD3, PMPCB, MRPS6, CDKN3, PDAP1, DBT, VDAC1, MT-ND4, WNT1, HEG1, JADE2, ZP3, CHPF, TENM1, GFM2, PIN1, HIPK2, ST3GAL2, PLEKHG5, LSM3, ADAMTSL2, C8orf82, RAB11FIP3, GABARAPL2, TMEM245, RPS20, DGKQ, COX6A1, SUPT6H, DRG1, AP1B1, NDUFC2, ACACB, TATDN1, NEK7, HS2ST1, KLF12, CHD4, DIABLO, ARHGAP1, SKI, UQCRB, ARL15, CEPT1, ADORA2A, CORO1B, MFF, TBP, CDKL5, COL12A1, RPL35, PSMC6, RALGAPB, EPHB1, HIVEP2, NCAPH2, SNW1, LUC7L2, BOK, VPS26A, RMP64, PSMB2, IFT80, DRG2, CAMKMT, TAX1BP1, RAB21, ZBTB40, WASHC3, ZNF469, SDE2, PXDC1, ZNF536, ZNF710, ADPGK, PRRC2B, FOXP4, RAMAC, FASTK, DNMBP, EP400, DOCK4, SNX4, EIF4G1, BRD7, CLUH, RAB18, MPC1L, BNIP1, TRAPPC6A, SERAC1, SEC31A, TMEM50B, MAP3K7, PLXND1, AREL1, NEURL4, FOXK1, STARD10, HK3, TMEM237, ZDHHC5, KCNK13, RHBDF2, MIDEAS, SARDH, MPEG1, EFNB1, ARHGAP12, SLC35A1, USP2, MDGA1, PLEKHM2, ARPC3, AMACR, MRPS18C, PAN2, PTGES2, SREBF1, RABGGTB, PIGK, MINDY2, ARFIP2, TMEM63B, DLGAP4, ADAMTS14, PAFAH1B2, MRPS31, SPATA20, ADAMTS2, SEC31B, MFSD11, ZBTB17, MED12, MRPL21, ZFAND6, UNC5B, PTPRS, MEF2D, PSMA7, PFDN4, ETF1, VAPB, RHOT2, MIF4GD, ACBD5, CROCC, CREM, PTPRB, CCT5, PPIA, SLC45A1, KIF1A, NR2F6, DLST, AVEN, BNIP3L, KIF26B, NAP1L1, TAOK1, ZFHX4, APTX, BTBD1, PDCD5, JPT1, TNK2, SOX4, FGR, DNAJB14, FSBP, MTERF3, B4GALNT3, PTP4A2, MRPS22, NFKB2, ADAMTSL5, FIS1, LDB3, DCLRE1B, CIAO2A, MRPS12, PSAP, OPCML, PLXDC1, ARAP3, WDR24, AR, ADK, SMG5, RHOJ, EIF3B, CSMD2, SCAMP3, PACRG, ARL6IP1, DUSP16, NSD3, KCTD6, SF3B4, SNRPD3, FRMD5, S1PR2, SF3B3, RTF2, BCL2, ATXN2, TECPR1, ZCCHC14, EIF4E, GPALPP1, PLPP2, SEMA4B, SKA2, RFX7, RCN2, OSBPL7, ZC3H12C, USP36, UQCRC2, UCP3, SUPT7L, UCHL3, ABCE1, RFXAP, UBA52, HDLBP, COX7C, BHLHE41, EIF6, RPS15, PSMC2, NEK9, COMMD8, CHRM4, RAN, UBE2L3, LRRC7, SPTLC1, PIP5K1C, ABL1, LAMC1, GAREM1, AZI2, TIMM21, XRCC4, APC2, NFATC2, AKR1E2, PCSK7, ABCA5, SAMM50, VEGFA, P2RX3, C1D, SLC19A1, TRIM41, TASOR2, MYCBP, RAB2A, FANCE, SLIRP, ZMYM3, EPM2A, ACADSB, ZBTB46, LGALS8, ACER2, STAB1, C11orf58, TMT1A, MLC1, ASNSD1, KDM5A, DTX4, HNRNPL, BUB3, DMXL1, CABIN1, REEP5, SLC7A5, RYR1, CNBP, MTIF3, MZT1, ZMYM4, AXIN2, CAPZB, GTF2H5, FOXN2, SLC8B1, RERE, NFASC, F11R, NUP37, KLHL17, GPN3, BCL9L, VPS53, ABITRAM, NENF, TBC1D20, CCDC32, IFT52, IFFO1, ZHX3, F3, ARL6IP5, ZBTB14, HACL2, RRAGA, INPP5K, BAHD1, NUS1, AHCY, SARNP, DNTTIP2, OTUD6A, HIPK3, BLTP2, RBM17, TMEM132B, PDSS1, NIPSNAP2, CDC16, CCT2, PGM1, SYNGR2, ERLIN2, DCLK2, PTPN13, SYF2, HSD17B4, SETD7, TSC22D1, ITPR2, AIFM3, ZNF142, CDC42SE2, ATP6AP2, RPS15A, FUT9, SET, UBE3B, LDB1, C1QTNF5, QRSL1, FAM20B, JUP, RRAS, HEMK2, PMS2, CFAP410, MAF1, C1GALT1C1, MGAT3, AGGF1, SCARF2, PITRM1, FBXO42, MTREX, GAN, SORBS3, SAMD11, TSSC4, GLRX3, NTN1, HSPG2, ATP2B4, RRN3, TFCP2, CTBP1, STRA6, MALSU1, IGSF9B, AP2B1, NUMA1, ZC3H4, SPCS3, IKBKB

Column: mmc1.xlsx-Table_S9-Unnamed_1
Genes (439): ERC1, KIAA1217, SH3PXD2B, BOP1, NBEAL1, SCUBE3, TET2, NR6A1, TRPM3, NEURL4, ARID3A, DHX34, UNC5A, BHLHE41, CYFIP2, USP53, ADCY3, ANTXR1, ABI2, CNNM2, PGGHG, HDAC7, BMP4, HMBOX1, SLC6A13, HK3, LTBP2, EFNB1, KLF2, DHX29, MT-ND4L, SAMD11, ADAMTS7, DNMT1, ISLR, RAP1GAP, PTPRU, PIK3CD, SLC5A5, USF3, STIM1, VPS9D1, HIVEP3, MYRF, FOXC2, ELK4, TENT5B, USP43, F11R, ARHGAP35, SLC9A1, UBE2O, DCLRE1B, MCAM, RHOJ, ASIC1, EPHB3, FZD4, PSD3, ENG, VANGL2, NEO1, GPATCH8, USP31, RERE, CRAMP1, NPR2, YJU2B, WNT5B, PITPNM2, MYOF, LSAMP, CASKIN1, CASR, BCORL1, LDB3, VAT1, RAPGEF6, ZP3, C1QTNF5, NCOR2, IGF2, LARP1, ZDHHC8, DPEP1, FAM43A, STAC3, RAB11FIP4, SLC4A2, PIEZO1, RMND5A, HK2, BICRA, VANGL1, SYDE1, ADAMTS2, RASSF8, LAMB2, FOXN2, SRPX2, DCX, ATP2B4, INSR, SLC19A1, TNRC18, CHST7, IQSEC1, SHARPIN, CELSR3, IGF1R, KIF1A, KIF21B, NCAPH2, IGSF10, PTGS1, JADE2, TECR, FBXL18, STARD8, ITPRIPL2, LZTS3, STRA6, SLIT1, CACNA2D2, APC2, ACAP3, ZBTB7C, WDR81, AKAP13, MAP3K9, UCP3, SCUBE2, KCNT1, FRS3, LRP1, PRELP, AMPD2, CACNB1, ANPEP, ZNF469, OSBP2, RBM33, SPTBN2, TET3, BAZ2A, ERBB4, ADORA2A, APCDD1, PLD1, HSPG2, NFAT5, IRS2, RBPMS2, CBX2, CACNA1C, SDK1, ZNF618, SNX18, FOXD1, CNNM4, ASXL2, MAST1, INO80D, LRP6, KIF1B, SLC38A3, CBFA2T3, DUSP8, ADGRA2, FOXO4, SLC7A5, CREB3L2, ABL2, IGSF3, PDGFRB, TNR, RC3H2, FOXP4, PEX11B, NR3C1, MRTFA, ADAMTS9, PPARGC1B, SEMA3F, UNC5C, ACACB, NHSL2, RASAL3, ITGA3, ABHD2, CHD6, PLEKHA6, ACTN4, NFATC2, NAV1, MROH1, XKR4, RIPOR1, DOT1L, CALU, SP1, GSE1, ADAM33, BSN, RHBDF2, PTCH2, DAAM2, ACE, PCDH1, PTPN14, SBNO2, TET1, NHSL3, DNMT3B, AHDC1, SLC7A14, TRIM50, DGKQ, CACNA1G, HEG1, RASAL2, ANKRD50, ABHD16A, SLC22A3, MT-ND4, ASTN1, HIPK1, MT-ND6, WWC3, XYLT1, KLF12, LRFN1, NBEAL2, CBFA2T2, ITGA5, CEMIP, NOTCH1, ADAMTS8, ETV3, STK36, STOX2, PLXNA1, NCOA2, ANGPT4, SOWAHC, SGSM1, AIFM3, JAK3, NFIC, FZD2, RXRA, TNRC6B, SLC13A3, OCLN, AFDN, BCL9L, PDZD2, ANKRD52, ARHGAP39, FN1, ELAPOR1, L3MBTL1, FBXO40, CYP26B1, CBL, FREM1, PURB, FAAP100, TINAGL1, ITPR3, SHANK3, FANCE, GAN, SPEN, ATP13A5, CRTC1, IKZF4, POLD1, ARHGAP32, ZMIZ1, ST8SIA5, ZBTB37, MT-ND5, KDR, CECR2, SNED1, FAT4, NECTIN4, LETMD1, DSP, ATP8B2, SCARA5, RNF43, TMEM82, AGRN, MTCL2, TMEM86A, RAP1GAP2, ARSI, MAP2K6, SIDT1, BMP3, ADAMTS14, IFFO2, KMT2A, VWA5B1, PLEKHG5, ENTREP3, KIRREL1, DAB2IP, POLR2A, GLI1, SIX4, BLTP3A, SLC6A1, PLIN1, SLC2A10, KL, CPXM1, TTC28, EP300, CSF1, ABCA2, DGKG, RAB22A, NUFIP2, RAI1, ABLIM1, POU2F1, IGSF9B, NPR3, CYGB, ANGPTL3, ELMO3, KDM2A, PEAK1, ZNF362, TNRC6C, HIC1, MYT1, SBF1, ARHGAP31, PLPP2, UBN2, DYSF, CHRM4, WNT6, RNF44, ABCA3, RFX7, PPP1R37, CREBZF, PDPR, MEF2D, GRAMD1B, SLC9A6, ACVR1B, RPTOR, NSD1, SSH2, AKNA, RYR1, KMT2D, TTYH3, PIGO, KCNN3, PRDM6, CD34, BNC2, KRT7, GAB2, LRRC7, CLDN5, OPN1LW, NALF2, PLXNA2, RAB11FIP5, TTBK1, ADAMTSL5, GDF11, ARHGEF12, ZC3H12C, ZDHHC18, MIDEAS, MAP1S, ZBTB45, DENND1B, B4GALNT3, KCNQ2, SRSF2, BCOR, EMX2, OPCML, USP2, STARD10, AXIN2, PLXDC1, FRMD6, ZNF687, COL18A1, CDC42BPA, EPHB2, PTPRB, CREB5, CDON, ZBTB20, FLT4, ATXN1, ADAMTS17, DSCAML1, CHADL, FIS1, PLD3, OCSTAMP, CROCC, IGSF9, EPHA7, BMF, FOXD2, TANC2, MLXIP, VKORC1, SERINC4, NEK8, ADRA2A, ARID3B, MRC2, TENM1, ADAMTSL2, PRRC2B, CSPG4, CELSR2, TCF3, TNS1, KIF26B, TMTC1, PGBD5, DRP2, TP53INP2
